Paper: PMC13640435
Gene lists read by software from the paper's tables and supplementary files (Rummagene). Names were converted to human gene symbols, whatever the organism studied; row order is not kept.

Column: v1.xml-Table_2-Gene
Genes (8): ARG1, ALB, KRT19, CYP3A4, SERPINA1, CYP1A2, AFP, TF
